Paper: PMC11705776
Gene lists read by software from the paper's tables and supplementary files (Rummagene). Names were converted to human gene symbols, whatever the organism studied; row order is not kept.

Column: 13098_2024_1573_MOESM2_ESM.xlsx-ST1-Unnamed_1
Genes (37): COXFA4, COXFA4L2, NDUFA1, NDUFA11, NDUFA12, NDUFA13, NDUFA2, NDUFA5, NDUFA7, NDUFA8, NDUFA9, NDUFAB1, NDUFAF1, NDUFAF2, NDUFAF3, NDUFB1, NDUFB10, NDUFB11, NDUFB2, NDUFB3, NDUFB5, NDUFB6, NDUFB7, NDUFB8, NDUFB9, NDUFC1, NDUFC2, NDUFS1, NDUFS2, NDUFS3, NDUFS4, NDUFS5, NDUFS6, NDUFS7, NDUFS8, NDUFV1, NDUFV2

Column: 13098_2024_1573_MOESM2_ESM.xlsx-ST3-Unnamed_1
Genes (5): PRKAA1, PRKAB1, PRKAG1, PRKAG2, PRKAG3

Column: 13098_2024_1573_MOESM2_ESM.xlsx-ST8-Unnamed_1
Genes (25): ADCY1, FBP1, GCG, GDF15, GPD2, NDUFA13, NDUFA2, NDUFA5, NDUFA7, NDUFA8, NDUFAF1, NDUFAF3, NDUFB3, NDUFB6, NDUFB8, NDUFC1, NDUFC2, NDUFS2, NDUFS3, NDUFS4, NDUFS8, NDUFV1, NDUFV2, PRKAA1, PRKAG2
